Gene lists read by software from the paper's tables and supplementary files (Rummagene). Names were converted to human gene symbols, whatever the organism studied; row order is not kept.

Genes (8): CCL3 CXCL1 CCL5 CCL4 CXCL8 CCL2 CXCL10 CCL11
Column: viruses-07-02892.nxml--Chemokine
Caption: attract immune cells, such as monocytes and neutrophils, to sites of infection and inflammation (**Table 1**)  Chemokines found in filovirus infection and their targetsCCL2CCL3CCL4CCL5CCL11CXCL1CXCL8CXCL10

Paper: PMC4632400
